Source: Rummagene, which extracts columns of genes from supplementary tables. Genes are given as human symbols even where the study used another organism, and not in the table's order.

Genes (11): CLIP1 ROCK2 ERC1 TAC4 RYR2 GRIPAP1 ATP1A3 CPT1C NCDN AP3B2 RGS8
Column: fimmu-09-01447.nxml--Gene_name_and_or_short_name
Caption: desorption/ionization–time of flight mass spectrometry (MALDI–TOF MS), several antigens could be identified, among them: AP3B**2**  Antigens identified using histo-immunoprecipitation (HIP) or tissue-immunoprecipitation (TIP)AP3B2ATP1A3CLIP1CNTN1/CASPR1CPT1CERC1Flotillin1/2GLURD2GRIPAP1HK-1HOMER3, Homer-3ITPR1, IP3R1KCNA2, Kv1.2SCL4A4, NBCe1NCDNRGS8ROCK2RYR2STX1b

Genes (19): RYR2 GRIPAP1 KCNA2 CPT1C RGS8 ROCK2 CNTN1 ATP1A3 HOMER3 ERC1 ITPR1 SLC4A4 CLIP1 AP3B2 STX1B HK1 CNTNAP1 GRID2 NCDN
Column: table_1.docx-0-Suppl_Table_I_Oligonucleotides_and_cDNAs_used_for_cloning_of_the_identified_autoantigens
Caption: Click here for additional data file

Paper: PMC6046535
